Gene lists read by software from the paper's tables and supplementary files (Rummagene). Names were converted to human gene symbols, whatever the organism studied; row order is not kept.

Genes (10): F8 F12 F11 F3 F7 F5 F10 F2 F9 ATP5PF
Column: v1.xml-TABLE_4-

Paper: PMC13781676
